Paper: PMC5087971
Gene lists read by software from the paper's tables and supplementary files (Rummagene). Names were converted to human gene symbols, whatever the organism studied; row order is not kept.

Column: v1.xml-Table_1-Human_septin_loci; v1.xml-Table_3-Human_Septin
Genes (12): SEPTIN1, SEPTIN10, SEPTIN11, SEPTIN12, SEPTIN14, SEPTIN3, SEPTIN4, SEPTIN5, SEPTIN6, SEPTIN7, SEPTIN8, SEPTIN9
